Paper: PMC11446916
Gene lists read by software from the paper's tables and supplementary files (Rummagene). Names were converted to human gene symbols, whatever the organism studied; row order is not kept.

Column: 12276_2024_1308_MOESM1_ESM.pdf-2-Symbol
Genes (33): AEBP1, APOE, C1S, CCDC80, CCL5, COL18A1, COL1A1, COL1A2, COL3A1, COL5A2, COL6A3, CTSK, CXCR4, EMILIN1, EPHB4, FN1, GSN, ID4, IGFBP4, IGFBP7, LUM, MAP2K4, MMP2, PIK3R1, SFRP1, SMAD3, SPARC, SRGN, TCF4, TGFB1, TGFBR2, THBS2, VIM

Column: 12276_2024_1308_MOESM1_ESM.pdf-3-external_gene_name
Genes (8): APOE, COL18A1, CXCR4, FN1, GSN, SFRP1, SPARC, VIM

Column: 12276_2024_1308_MOESM1_ESM.pdf-8-Target_Gene
Genes (5): BRCA2, LMNA, LMNB1, SMC3, XRCC2
